Paper: PMC13524763
Gene lists read by software from the paper's tables and supplementary files (Rummagene). Names were converted to human gene symbols, whatever the organism studied; row order is not kept.

Column: v1.xml--Designator
Genes (6): C2 C6 C7 C4A C3 C5
